Paper: PMC3857800
Source: Rummagene, which extracts columns of genes from supplementary tables. Genes are given as human symbols even where the study used another organism, and not in the table's order.

Column: pone.0082318.s007.xlsx-Sheet_1-Unnamed_1
Caption: down-regulated genes in the same cells treated under identical conditions with commercial antimycin A (**Table S3**)  BE(2)-C transcriptional response to commercial antimycin A. (XLSX)  Click here for additional data file
Genes (961): TMEM14A, CTSL, CENPH, BOLA3, TSC22D1, SH3RF1, EMC10, HSP90AB1, ANAPC16, SMYD3, NEDD8, DCP1B, RIMS2, SUB1, PLD3, MIEN1, GSTK1, BORCS8-MEF2B, HMGB3, CISD2, NAV1, ASL, PSMG4, GUCD1, HAUS1, EID2, RPP25L, TRMT11, SMUG1, CDCA7L, SELENOW, CCDC14, RWDD2B, URI1, KIFAP3, CRIP1, SLC7A11, AP1B1, PCED1A, LGALSL, ZSCAN18, MTA3, ENSA, MPC1, ADIPOR1, MICOS13, STMN2, ZBTB38, IL17RD, AS3MT, CYBA, TM7SF3, XRCC1, NSF, ACAT2, GBGT1, FADS1, TMEM9, CARHSP1, FKBP1B, GTF2IRD1, TMEM160, RUFY3, MMP2, NSL1, CASP8, DECR1, BDH2, FAM216A, ORMDL2, BAX, STXBP1, CAD, LCOR, REX1BD, NBR1, PFKM, PCOLCE2, SLC25A1, PCMTD2, ZSWIM1, SF3B1, PLPPR4, NIPSNAP1, ACVR1B, HOXC4, SPEN, ETFB, PGP, ZFYVE16, MTHFD2L, TRMT5, RPA1, FANCI, HEXIM1, OAS3, COX7B, SLC16A9, NDUFB1, C1QTNF6, C22orf39, RUNDC1, IAH1, CBX5, TSC22D3, AOPEP, TP53INP2, P3H4, ZNF512, SHD, ATP5MF, TSEN15, CD58, AURKB, CEP295, EMD, ACO1, FRMD3, FAM53C, LIMCH1, GSTM3, ITM2C, MVB12A, STK11, C1orf198, TLCD3B, CBX6, ELP6, CPT1C, UCP2, BORCS7, IGK, HDLBP, BMPR2, ARMCX5-GPRASP2, PREPL, PLPP5, SDHAF3, MCFD2, LYRM7, RHNO1, HAUS8, GLRX, LOC100507703, MRPS18B, CDH24, DIS3L, FAIM2, GNPTG, PELI1, SOS1, NDFIP1, TCEAL3, IRF2BPL, ROMO1, PPIA, ACLY, HAUS5, DMXL2, PNRC1, TLE5, ERG28, RNF8, TAX1BP1, RPP25, LRP11, HINT1, MND1, DNAJB6, EMP2, TSEN54, CCNK, SOD1, CYC1, NUDT1, NQO1, MRPS16, HTATIP2, EIF1, GMPR2, POP5, CTSV, CNPY2, TBCA, AMY2B, PALLD, ENDOG, RBM23, PSME2, SGSM3, C14orf132, UBE2V2, RFC4, OSBPL3, COPS7A, AKR7A2, ERLIN1, CACNA2D2, NME4, SCPEP1, ITGB3BP, PLS3, TMEM41B, PSAP, DNASE1L1, ALDH2, CUEDC2, TMEM230, POLDIP3, SLC6A2, GPI, PSENEN, NDUFAF3, RHOU, PCTP, MGST3, PRDX2, IFI27L2, S100A6, POLR2A, NDUFS2, AIP, CCNE1, KAT2A, ARL6IP4, DYNC2LI1, ACAD11, WRNIP1, PRTFDC1, SKA3, POLR3E, CHD1L, RABEPK, C21orf58, WIPI2, KLHL12, IPO9, TMEM243, MRPL34, TCEAL4, TRAK2, SCOC, ACSL1, SYT4, UBE2A, MEPCE, LRRFIP1, ADI1, FRY, WDR54, RPAP1, CD276, MARVELD1, LAMTOR4, TTC8, CDC45, GOT1, EPHX2, PALB2, PIGT, PPP1R3E, GALC, EXOC7, SIGMAR1, HYLS1, C18orf32, NPDC1, BCAP29, MASTL, TSC22D4, NDUFA2, ELN, PNMA8A, AKAP12, CHCHD10, TMBIM6, B3GALNT1, LNP1, NABP2, RNF207, PCMTD1, MPC2, RITA1, HNRNPU, DHX30, PRCD, ASXL1, DTL, PSPC1, COMMD4, PNKD, GATD1, GSTA4, PKIA, RAB11A, HLA-A, RWDD3, CEP68, LSM4, ALDOC, LGALS3BP, ALG13, APOC1, DDX46, CCS, NIT2, KYAT1, ATRNL1, PLXNB2, NT5DC1, POLR2L, MPDU1, GTF2H5, PAPSS1, TSPYL2, NIPSNAP2, ATP5MC3, SNX6, COX8A, SERTAD4, PDCL, RABIF, HILPDA, CDK5RAP1, RAD51, ANXA7, NDUFS8, VSTM2A, NPHP3, FKBP15, FKBP10, TMEM256, PRICKLE1, CUTA, MRPL49, CENPM, YIPF5, HSD17B4, PIGU, CCDC9B, ASRGL1, MICU2, TAP2, GJC1, DMAC2L, DPAGT1, CHAMP1, SPIDR, ADSS1, COL9A3, GATB, HIGD2A, DOT1L, ORC2, PSMB4, GNB2, TRO, ATOX1, PPP3CB, GALT, IVD, PDXP, SNAP25, ANAPC5, OTUD4, CNRIP1, NOAZFP, NANS, ATPAF1, FBXW2, C5orf15, SLC18A1, ZNF579, OIP5, CDK1, SHMT2, TMED8, RTTN, METTL5, CETN2, RFC3, AHCYL1, NDUFA13, FABP3, TUBG1, METTL23, WDR26, DMAC1, LIN7B, SNAPC3, FHOD1, AKAP11, NENF, BUB3, MRPS26, APEH, MXD3, UNC13B, LIX1L, SCG5, AIFM1, COPS7B, UQCR10, SSR1, DONSON, GRIPAP1, XPR1, RPL17, OAT, FEV, NDUFA8, FIS1, DYNC2I2, CSNK1E, MPV17, PTOV1, SLC39A13, RBM17, BBS2, HES6, SLC5A3, NEFL, DNPH1, PFN2, DZIP3, DGKZ, GABRA4, SMYD2, GGNBP2, MRPS25, IDH1, NAMPT, OBSL1, RAB24, ULK3, ECSIT, KLHL7, PIGY, EFEMP2, NT5E, PTGR2, ARHGEF1, ASPHD1, NDUFV1, SORBS2, ATL1, SELENBP1, LAGE3, SMDT1, PRDX5, DIDO1, UIMC1, AP5S1, SUGP2, TRIM37, GPSM1, UGP2, TM2D1, TRIM24, SPTSSA, RPL39L, PPP2R1A, PLXND1, C14orf39, CLU, IL11RA, HNRNPD, UBR7, ZNF710, GMPPA, NEIL3, COX14, MTFMT, SAC3D1, NFU1, NTPCR, NAXE, TGFB1I1, CRTC3, ARMCX1, NDUFB2, NCAPH2, CDK5RAP3, TMEM106B, HSPA5, LMO2, ILF3, GATA3, COMMD6, PAQR6, C5orf24, IGFBPL1, TSPO, LUC7L3, TMX4, TTC17, LASP1, BLCAP, TOR1AIP2, IER5, PIGG, ATP5MC1, CEP55, FANCG, CDC25B, MRPL10, OXA1L, LSM10, UFC1, NCKIPSD, PEF1, NRM, FASN, B3GNT9, ZBED11, POLR3GL, UQCC2, NQO2, MRNIP, COQ9, AK1, KIFBP, STK25, TCFL5, B9D1, COLGALT1, EMILIN1, ELAVL4, RTL8A, THY1, TYK2, NPTX2, C5orf34, EAPP, PDZD11, ADCY7, ACTA2, TMEM88, TRIR, NR2F6, PCYOX1, MKRN1, MITD1, PAFAH1B3, ZCCHC24, LGMN, LUM, PGAP6, CIAPIN1, RPS27L, GBE1, NUBP1, FZD7, BARD1, NDUFS7, SLIT3, EBP, MAN2B1, PHKB, LYSET, ECH1, DYNLRB1, SDCBP, PIGW, LRR1, CDC42, CKAP4, ARAP3, PCOLCE, MMAB, MKLN1, NDUFS4, NDUFA7, LAMC1, BBX, COX5B, NDUFA11, G2E3, SLC35B2, MZT2A, DPP8, PLEKHM1, IDH2, CEP43, POLR1D, COPE, KRTCAP2, FBXL15, ST13, CPSF2, ID3, PDLIM4, FABP6, RD3, ATP5F1D, RNASEH2A, HOXC5, SLC30A1, INTS6, DPY19L4, MBTPS2, TMEM120A, ACADM, ATP6AP1, GOLGA8A, VPS35L, PTPMT1, XPNPEP1, SLC25A39, ESD, FAM120AOS, OGDHL, ORAI1, EIF2D, NCAPD3, AKR1C3, CCDC34, ATP6V0E2, ACY1, MGP, SRI, CSRNP2, VPS29, LIPA, RLIM, TIMELESS, IFIT1, CNP, ZNF320, NUP85, TIMM8B, CSRP2, GPX4, DKK1, RGS2, TDRKH, ELK4, TP53I3, MRPL43, SMIM7, GPRASP2, EVL, GSS, OGDH, SNRNP70, IFI27L1, TIMM29, DSCC1, SPARC, MTCH1, TUFT1, YBEY, MELTF, HEATR5A, GSTP1, ATP2C1, TOMM34, CUTC, SPATA24, NEMP1, NUB1, SERPINH1, EIF2AK1, PCYT2, DHTKD1, NETO2, NIPSNAP3A, SCCPDH, PIGC, THTPA, JPH4, EIPR1, TSPAN31, SPATA20, TPST2, PRAME, FXYD6, JADE1, RCBTB2, ACSS2, N4BP1, TMEM167A, CSGALNACT2, NPRL2, MSANTD4, C8orf82, COPS6, SLC25A4, CSTB, CCNL2, ZNF605, TMT1A, HGF, PDCD6IP, SLC19A1, TREX1, C6orf89, GOLM1, SLC10A3, TMEM223, BRD3OS, MFSD1, ZC3H14, VPS26B, PIP4P2, ACO2, MPLKIP, PYCR2, ASPM, DDX41, TMEM106C, MAP3K13, POLE2, TTC3, ATP6V1F, PRIM1, RABAC1, S100A4, S100PBP, GFER, DPYSL3, FOXM1, ATP5IF1, PCYOX1L, MKNK2, CAMTA1, MOAP1, NTHL1, DDAH1, ACYP1, SPAG7, CHMP2A, TSPAN7, VPS28, PDCD4, TOR1AIP1, COQ10A, NDUFB11, AZIN1, COPZ1, RDX, DPP3, ARV1, MTX2, TRIP4, ERGIC3, APH1A, EXTL2, SNAP91, PHYH, HMG20A, TSEN34, ADGRL1, MAEA, H2AJ, MTCH2, TAPT1, LAMB1, IFT25, DDX5, MINDY3, PCK2, MRPL53, MUS81, STXBP3, CADM2, PPDPF, TUB, CSTF3, VDAC3, PRKCA, NOSIP, BRMS1L, CYREN, PHF19, UQCRC1, MRPL46, GSTO1, HMG20B, TMEM87A, PCCB, FBXL5, TKT, IRAK1, TRIOBP, CC2D2A, TMED1, TRAPPC5, DCXR, PGAP1, PNISR, HNRNPA3, ZYG11B, DNPEP, CHGB, SLK, MAPK1IP1L, HMOX2, EEF1E1, QSOX2, KCNIP4, TMEM60, WDR5, GDAP1L1, RNPC3, ABAT, BLOC1S5, SLC25A11, ZNF850, SUMO3, CLGN, NCALD, TMEM237, PABPC1L, SYNGR1, PDHA1, SLC30A6, NDUFA3, ATP5MG, ZNF32, GLUD1, RPA2, ABCC5, ECI2, LTA4H, MAGED2, AP3B2, ZSWIM7, FIBP, ACTR10, FAM89A, OSBPL1A, PRUNE2, ENO2, DPY19L3, MIS18A, KCNH2, MCTP1, STRA6, MED27, LACTB2, GABARAPL2, LIG1, CGREF1, CIZ1, LSS, BCL2L2, DYNLT1, REC8, MDK, CST3, CTSB, SAT1, ENPP2, MTMR3, PIGP, ARL3, ARL6IP5, KHDC4, PXMP2, TMEM107, KHSRP, TUBE1, HIBCH, NDUFB8, SLF2, MMUT, ING3, SPG7, PRMT2, MRPS6, BMP2K, FEZ2, DENND4B, DIXDC1, RTP1, FDFT1, DNAL4, ETFRF1, AP2S1, SUCLA2, LYRM2, RNASEH2C, NDUFB10, TARDBP, LDHA, FAM167A, USP15, BDH1, YIF1A, DTX3L, ALLC, FDPS, BLOC1S1, WDR13, PEAR1, FBXO21, TCTN1, GPRASP1, FTH1, ACAT1, LIN9, KLHDC9, UQCC5, ASH2L, EIF2AK4, S1PR3, CARD8, RGS4, CIAO2B, TST, AVEN, CXXC5, ERCC1, PREB, DLD, TIMP2, ABHD14A, HHAT, ANGEL2, CHTF18, PNN, ZNF503, NDUFA1, ZBED8, ATP6V1C1, USP11, PRPSAP1, CRABP1, OST4, SLC50A1, RAD51AP1, TTI1, GCN1, LUC7L2, FKBP3, SYNCRIP, CCNF, POLD3, TMEM147, ABCB6, MAFF, SEC14L1, PPP1R7, PLEKHA2, TXNDC16, B2M, QPRT, SYNPO, WDR62, CD248, NSD1, TK1, NAA38, TSG101, CNTNAP1, KNTC1, AP2M1, IDH3G, KCNQ2, MFAP4

Column: pone.0082318.s006.xlsx-Sheet_1-Unnamed_1
Caption: We identified 1,120 up-regulated and 35 down-regulated genes in BE(2)-C cell treated with F7E2e (**Table S2**)  BE(2)-C transcriptional response to S. kaviengensis-derived compound F7E2e. (XLSX)  Click here for additional data file
Genes (1105): VPS11, MDH1, STMN2, OIP5, TRAK2, SPIDR, GSTP1, UQCRC2, ATG2B, ENO2, RNASEH2A, AK1, STK11, ZSCAN18, BBIP1, ASPHD1, CLDND1, CKLF, MAPK12, C5orf15, RD3, ATP5IF1, TMEM60, SLC7A11, COX8A, UXS1, TULP3, METTL23, KCNH2, RFC3, NDUFB8, PLXNB2, NUP188, MRPS27, MMP2, CISD2, TMX4, CENPM, LPIN1, OAS3, MCM3, TMED1, CHTF18, LAGE3, ALDH7A1, MRPL43, SHOX2, IFI27L2, DLD, NAE1, DSTN, ATP5MC3, NPC2, SMARCB1, SELENBP1, LSM5, CCDC9B, APRT, MEPCE, TPST2, SLC16A9, SKIC8, POP5, AMY2B, MIF, SUB1, ID3, IFT25, KRTCAP2, KLHL10, C1orf198, SHD, UBA1, AOPEP, MVB12A, MYD88, ZYG11B, COXFA4, FABP6, UBE2A, AURKB, PGP, BRMS1L, TCFL5, ACYP1, SCAMP5, RAD51, TIMM17B, DNPEP, CD46, FABP3, YIF1A, RBM17, UQCR11, TIMMDC1, TUBG1, ZBED8, XRCC1, PPIA, UBR7, ASXL1, SPATA20, QPRT, TXN, TRIR, MFSD1, CETN2, MED1, PSMG4, MRPS15, FXYD6, ADCY6, GPS1, OCIAD2, TSG101, SLTM, GHITM, TWIST1, ACAT1, CSNK1G2, ZNF605, DPY19L3, CNP, NDUFA11, COX4I1, DDAH1, NSL1, BANF1, RLIG1, PDCD6IP, LIPA, ANAPC13, CDCA7L, TRIP4, ADCY7, FAM53C, PM20D2, UGP2, PRCD, CTSL, MASTL, COX5A, G2E3, COX16, STXBP1, EMC10, MOGAT1, TIMELESS, TMEM14C, LAPTM4A, HSPA5, ARF5, SLC25A4, ZNF106, FRMD3, AMOTL1, ZNF320, DOT1L, NSF, PAICS, EFEMP2, NT5DC1, TRAPPC6A, TOMM34, PPP1R7, ENDOG, SYNGR1, GSTO1, MBTPS2, PLPPR4, CSTB, IVD, SCAF8, BORCS8-MEF2B, ROMO1, GNB2, S1PR3, MGST3, HAUS8, SMYD2, NDUFA1, KCNIP4, COPZ1, BRD3OS, ZSWIM7, MED27, FEV, RLIM, MPV17, TMEM14A, NUDT1, INTS6, NDUFB2, ATRNL1, NCAPD3, PRAME, CIAPIN1, GALT, AIP, QSOX2, FHOD1, CARD8, IDH2, MRPL53, CA5B, CCS, CTSA, NDUFB10, TMEM9, MARCKSL1, TMBIM6, BORCS7, RPS27L, ADIPOR1, DZIP3, TMEM167A, METTL8, ALDOC, VASH2, FADS2, TMEM237, EIPR1, HEXIM1, DDX46, UQCR10, PCMTD2, BLCAP, ELAVL4, CSGALNACT2, EID2B, UBAC2, ERGIC2, CD276, ARHGAP35, TP53INP2, VAT1, TYMS, HSPE1, SMDT1, LIMCH1, ERGIC3, FAM167A, NAA38, GFUS, ZFYVE16, IFIT1, GSTM3, RBBP8, OSBPL1A, MINDY3, APMAP, COPS6, NCKIPSD, COX7A2, NUBP1, AP5S1, DKK1, PALB2, SENP2, PRDX6, JAKMIP2, IFTAP, SLK, ERP29, SNAP91, METTL5, ST20-MTHFS, RPAP1, PNKD, HNRNPU, ASL, LAMTOR4, DSCC1, DTX3L, REC8, TM7SF3, TYK2, FES, C5orf34, PFN2, HSP90AA1, HSD17B4, DPYSL3, CDC42, GOLGA8A, TSPAN7, CUTA, FBXO21, GPI, ZBTB38, CBX5, RYBP, LASP1, PNN, TXNDC16, TIMM8B, HBS1L, PDCD4, CEP55, GCOM1, UBFD1, SOS1, GRSF1, OAT, DGKZ, AKAP12, SMYD3, NME4, TSC22D1, MRNIP, LGALSL, RGS4, GDAP1L1, NOAZFP, TMEM87A, B9D1, MAPRE1, MICOS13, SLC30A1, TAF9B, PCED1A, BEX2, SLIT3, HEY1, PTS, JADE1, NTPCR, FDPS, TSPO, TMEM243, S100A6, FEM1B, CPT1C, EID2, TLE5, CDC45, WASF1, PIGC, SPATA24, ENAH, RGS16, PBK, SIGMAR1, UBAP2, C6orf89, ATPAF1, COPE, SNAP25, NFE2L1, TMEM230, GLUD1, SLC50A1, NIT2, P4HA2, FIBP, THTPA, PDHA1, DPY19L4, RNPC3, TM2D1, BARD1, ARL3, NAXE, C12orf76, REX1BD, LAMTOR5, KHDC4, CSNK1E, RHOU, TOMM7, CD248, MTX2, LOC100507703, LYSET, ATP5ME, LSS, MIEN1, ARL6IP5, CIAO2B, PSMG3, TTC17, PYCR2, VPS26B, B2M, MRPS25, POLE2, MCRIP1, NDUFA13, GPRASP2, RRAGA, GOLGA8B, ARHGAP17, STK25, UCHL1, MAP1LC3B, SMUG1, LTA4H, TRIOBP, OST4, RFC4, TP53I3, UHRF2, IGFBPL1, ARMCX1, SCPEP1, FBXW2, CIZ1, EPM2AIP1, SYNJ2BP-COX16, NEIL3, BAG5, NICOL1, SYNJ2BP, GNAS, EIF5B, DHX30, HES6, MDK, ANAPC11, HNRNPA3, GBE1, NCAPH2, HINT1, TMEM107, RPAP3, NDUFB1, MTCH2, C18orf32, MIS18A, CTTN, MSANTD4, FAM120AOS, PRMT2, DIS3L, KLHL7, TWSG1, XRN1, LNP1, SLC25A39, SNAPC3, CKAP4, DCXR, SMG7, NDUFS4, RPN2, FKBP15, PCCB, SYNCRIP, PEAR1, RPL17, CXXC5, WDR70, RAB11A, RDX, HMCES, C8orf82, ASRGL1, TUBA1C, MMAB, PIR, UNG, PIGY, ELOB, ABCC5, SETD3, DMAC1, SUMO3, NEFL, TMEM43, CDK1, NEK7, BLOC1S1, SF3B1, NUSAP1, PIGU, CENPN, AP2S1, EVL, FOXM1, ING3, FAM50A, TREX1, LONP1, CLTB, CLNS1A, AHCYL1, ECH1, COLGALT1, BSCL2, ITM2C, VDAC3, DYNLT1, SDHAF3, PIGP, LUM, ARMC1, AKR7A2, THAP4, DDX24, TMEM100, TGFB1I1, PTOV1, FBXO7, ENY2, UIMC1, H2AJ, MRPS26, ARMCX5-GPRASP2, SCG5, ZBED11, FXYD2, CBX6, MATR3, ANAPC15, CENPH, CARHSP1, CAMTA1, CBR4, SPTSSA, KIFBP, CHD1L, NDUFS8, DPP3, MTHFS, ATP2C1, AP3B2, ZNF512, PAPSS1, UROD, SLC35B2, PLD3, MFN2, PPP3CB, LAMC1, IRAK1, PNRC1, PGRMC1, PNISR, LRR1, ACAT2, COX7C, NDUFA3, HDLBP, RPL39L, PSAP, POLR1E, DMAC2L, MPDU1, TALDO1, MRPS6, ALG13, GSTK1, ATP5MF, SPAG7, UQCC2, CRMP1, IPO9, MTERF3, HMOX2, FBH1, HLA-A, FEZ2, ARMC9, AKAP11, B3GALNT1, MZT2A, GAL, IFI27L1, UQCC5, TRAPPC5, EBP, EMD, TNS4, NEDD8, ULK3, ETFB, SRI, NRP1, ERG28, TRIM37, MRPL34, PREB, DENND4B, ECSIT, CYC1, PLS3, NIPSNAP3A, MKNK2, ANAPC16, INSIG1, PSMB4, RBM23, TRMT61B, PALLD, JPH4, ACSS2, UBE2V1, BAZ2A, BCL2L2, MRPL46, CPSF2, CSNK2B, PIGG, NENF, B3GNT9, USP11, PRICKLE1, GABARAPL2, PEBP1, RBM5, CDK5RAP3, MRPL49, IDH3G, ZCCHC24, ELN, FAM193B, AVEN, GTF2IRD1, IER5, COPS7A, MTA3, NOL9, CHMP2A, PRIM1, ZBTB5, C6orf136, ECHS1, LGALS3BP, ADI1, PCYT2, TRMT5, SEC14L1, ACLY, XPNPEP1, RAD51AP1, EIF2AK1, ACY1, APOC1, GALC, FBXL5, ATP5F1D, NOSIP, WDR13, FAM216A, CASP8, SSR4, AARS1, SERTAD4, PRDX1, NQO2, EIF2D, FKBP3, FGFR1, NDUFS7, NAMPT, CAT, MCTP1, ARPC1B, TKT, PRPSAP1, MND1, CCNK, TAF8, BOLA3, MICU2, ERCC1, TIMP2, SCRN2, C1QTNF6, CAD, PXMP2, FANCI, BID, GINS2, AKT3, SLC6A2, GMPPA, AKR1C3, WARS1, NIPSNAP1, CKLF-CMTM1, ORMDL2, TAF7, KLHL11, ATL1, LIX1L, PNMA8A, ANKRD40, TMEM263, AASDH, RIMS2, SRP72, ENSA, ANAPC5, TMOD2, IAH1, MARVELD1, EXOC7, NUB1, MAFF, AZIN1, CDC7, KYAT1, PCOLCE, GADD45GIP1, PRUNE2, PPP2R1A, TSPAN3, IDH1, MRPL48, PSME2, MRPL10, ABHD14A, NDUFB7, RABAC1, NANS, WIPI2, HTATIP2, GPRASP1, CACYBP, NSD1, KNTC1, SPEN, RWDD2B, C14orf39, TMEM106C, DYNLRB1, GTF2H5, LYRM2, PRRC2B, UQCRB, TRIP13, RNASEH2C, TRMT11, NIPSNAP2, POLR3GL, MTCH1, AIFM1, FBXL12, DECR1, SYT4, NDUFAF7, BCAS2, TTC3, PLEKHJ1, CDKN2A, RPP25L, KLHL12, MKRN1, TCTN1, GSS, NDUFB11, ATP6V1F, ARV1, PGAP6, NDUFA7, RGS2, NPTX2, HIGD2A, GUK1, COX14, COX7B, HK1, PPIP5K2, CSTF3, COX6C, LRRFIP1, CRABP1, NDUFS2, DOK4, ARPC5, IL17RD, FZD7, RWDD3, THY1, CCNL2, PSPC1, BEX1, POPDC3, GCH1, COQ10A, PRDX5, NDUFV1, LDHA, WRNIP1, LUC7L2, ATP23, FADS1, PLK4, COX5B, RHOB, SAC3D1, PRDX2, TAF11, CLTA, PLEKHA2, ATP6AP1, PSMD12, PGD, PAM, MTFMT, NPHP3, PKIA, KCNQ2, TOR1AIP2, CEP295, MITD1, ATP6V1A, FARSA, MRPS16, PDCL, DPAGT1, POLR2L, ATP5PD, DTL, DYNC2LI1, FIS1, GPSM1, NDUFAF3, ATP6V0E2, ACSL3, NPRL2, POGZ, HOXC4, MAP3K13, SPARC, VEGFD, GOLM1, DONSON, CUEDC2, SGSM3, RPA2, EMP2, CD47, LMO4, MPC2, NDUFA8, DMXL2, SLC30A6, NUP85, ACTA2, C5orf24, XPR1, MAPK1IP1L, IRF2BPL, SHMT2, LIG1, MMD, SOCS4, CSE1L, KIFAP3, UCP2, CLGN, MRPS33, NFU1, ICAM2, ACTB, KLHDC9, PLEKHM1, FKBP1B, MOB4, UBTD2, MARCHF6, PREPL, CAPNS1, SLC19A1, PNMA2, NQO1, LIN9, COIL, RPP25, LAMB1, LRP11, SMIM7, TMED8, NDUFA12, PIGW, TBC1D23, PIP4P2, PGAP1, PDXDC1, CNOT11, MRPL41, CTSV, CNRIP1, DNASE1L1, ADSS1, MCFD2, PRDX3, ETFRF1, RPS6KA2, MRPL52, SLC18A1, SOD1, EIF2AK4, SCCPDH, CDH24, BBS2, PDZD11, TMSB10, KDELR2, PLPP5, CLU, NRM, ZNF850, ASH2L, RABEPK, ATP5F1C, GFER, NDFIP1, TAF9, PCOLCE2, VPS26A, PRTFDC1, DLST, POLR1D, FBXL15, ZNF398, TCEAL4, EEF2, RNF20, RHNO1, IFT57, HP1BP3, SCOC, AP2M1, NASP, BAX, FASN, MZT2B, SLC25A11, AHCY, STX6, SAT1, DNAJB6, TCEAL3, CCNE1, TMEM223, RNF207, DDR2, HAUS5, OXA1L, TK1, NAPEPLD, ABCB6, RTL8A, GABRA4, ACOT9, ARAP3, CDC25B, ARL6IP4, TAX1BP1, UBA52, NSMAF, COG2, DPP8, CENPV, FDFT1, TMEM120A, ANXA7, TSPAN31, FBXO9, COX6B1, GRIPAP1, DIDO1, ALDH2, SHROOM3, ANLN, TMT1A, GLRX, NT5E, CC2D2A, CNPY2, C14orf132, OBSL1, PEDS1-UBE2V1, SERPINH1, ENPP2, PCK2, CIPC, YBEY, CCDC14, DHTKD1, SNRNP70, CCDC34, UQCRC1, SDCBP, PSIP1, WDR5, ACSL1, ATOX1, MAGED2, KIAA0930, GPC6, INTS1, TMEM88, USP15, PABPC1L, PDLIM4, GPX4, STRA6, TMEM160, CHGB, HOXC5, NEMP1, SRRM2, FTH1, S100A4, ACAD11, CACNA2D2, LUC7L3, IL17C, GATA3, PSMD9, DNPH1, PLXND1, ATF7IP, PCTP, LCMT1, CTSB, NDUFA2, AS3MT, MKLN1, NBR1, TGM6, EAPP, S100PBP, LGMN, ANGEL2, POLDIP3, SKA3, BUB3, FANCG, SELENOW, PBDC1, P3H4, APEH, ZNF710, COMMD4, HILPDA, SLC5A3, SNRNP35, GMPR2, IL11RA, CNTNAP1, ATP5MC1, GUCD1, SLC25A1, COPRS, FAIM2, MCCC2, KEAP1, COQ9, TSEN15, SNX6, CHAMP1, MRPS18B, PPHLN1, PTMS, ANXA6, GUSB, CHCHD10, MPLKIP, BBX, BMPR2, ACTR10, TSEN34, KATNAL1, PAQR6, MRPL4, CUTC, PTPMT1, SUCLA2, PIGT, HMGB3, FAM89A, PAFAH1B3, CST3, BGLAP, LACTB2, SEC24C, MGP, MOAP1, DCP1B, CTCF, ST13, RPA1, UQCRQ, EPHX2, UFC1, TMEM147, LSR, HDAC1, RSRP1, GOLGA5, ESD, POLR3E, PPDPF, CSRP2, PCYOX1, LSM4, MMUT, TIPRL, CDKAL1, BCAP29

Column: pone.0082318.s008.xlsx-Sheet1-Supplemental_Table_S4_Comparison_between_S_kaviengensis_F7E2e_and_antimycin_A_responses_in_BE_2_-C_cells
Caption: were compared, which increased to 73% concordance when only genes regulated ≥3-fold were analyzed (**Table S4**)  Comparison of BE(2)-C transcriptional responses to S. kaviengensis-derived compound F7E2e or commercial antimycin A. (XLSX)  Click here for additional data file
Genes (1046): RABEPK, MRPL46, SCG5, LAPTM4A, FHOD1, EIF5B, DSCC1, FOXM1, ATF7IP, CETN2, PIGY, COX6B1, TULP3, DPY19L3, RD3, RGS4, FBXL12, MCRIP1, QPRT, MCTP1, SLTM, POLR3E, TAF8, IPO9, COPS6, RPA1, MVB12A, MAP1LC3B, MPDU1, TP53INP2, COQ10A, PIGW, UBR7, GUK1, ASPHD1, ARPC5, IFIT1, SCCPDH, CKLF, CCS, POLR2L, CPT1C, MBTPS2, MRPL49, NDFIP1, ENAH, AZIN1, ATOX1, XRN1, PLS3, CLTB, MRPS26, RPN2, TMEM87A, CAT, CSRP2, BOLA3, LIMCH1, NUSAP1, UQCRQ, PALB2, ZNF512, CYC1, UIMC1, PLPP5, RGS16, SUCLA2, CD47, MASTL, GABRA4, SLC50A1, AHCY, COX8A, UBAP2, RFC4, ATP6V0E2, SIGMAR1, NEK7, BLCAP, TSPAN3, GPI, ACAD11, SYT4, PDHA1, TRAPPC6A, FBXL5, LIPA, LAMB1, CUTA, TMED8, IAH1, DYNC2LI1, KCNIP4, MITD1, MRPL41, ATP5IF1, SMYD2, CHAMP1, MTHFS, NPRL2, ABCB6, RAD51, LRP11, HOXC4, CTSV, LIX1L, G2E3, TM2D1, GSS, NAA38, NDUFS7, SCOC, DOT1L, NCAPD3, VDAC3, GPX4, MCM3, NDUFB7, METTL23, UQCRC1, EVL, XPNPEP1, CA5B, NIPSNAP1, PRIM1, SSR4, BCAS2, DGKZ, GNB2, NAE1, PIGC, ACTB, MRPL10, SHMT2, IDH2, COMMD4, FEV, TREX1, HEXIM1, CSTB, TWIST1, PXMP2, ACSS2, SAC3D1, SMARCB1, MGST3, ESD, UXS1, APRT, MICU2, STRA6, FBXO21, LAMTOR5, DMXL2, MND1, CCDC34, GTF2H5, HOXC5, UBA1, UQCRB, PIGG, PRDX1, GLUD1, TAX1BP1, COX7B, SPIDR, S1PR3, GCOM1, RWDD3, GUSB, RNF207, PCYT2, FGFR1, CENPV, PLD3, CEP55, PRDX2, KATNAL1, PSMG4, AS3MT, PCOLCE, GLRX, NRM, DCP1B, PAPSS1, ANXA7, MRPL52, AIFM1, NIPSNAP3A, FBXW2, SEC24C, SUB1, ANAPC11, STK11, HSPA5, ATP5ME, TKT, TLE5, GDAP1L1, PPP1R7, METTL8, DLST, CST3, PAFAH1B3, FKBP1B, KLHL12, DMAC2L, MRPS33, MAPK12, FDFT1, KDELR2, FAM193B, TMBIM6, POLR3GL, PPP2R1A, VASH2, MDH1, PRDX5, PLXNB2, IL11RA, RPS6KA2, OBSL1, FXYD6, FES, SNRNP70, SERPINH1, SPATA20, ANAPC5, CEP295, GPRASP2, PTMS, NSMAF, ADI1, COG2, LGMN, AKAP11, ATG2B, ATP5F1C, PGAP6, PFN2, JADE1, CD248, TM7SF3, ZNF320, UBA52, S100A4, FADS2, DTX3L, SLIT3, TMEM14A, JPH4, DOK4, DZIP3, UQCR10, NDUFS2, NQO2, CLDND1, ACSL3, TSEN34, RHOU, RBBP8, HBS1L, SENP2, FEM1B, HIGD2A, NDUFB8, MRPS25, KCNH2, IDH3G, CDH24, IVD, EPM2AIP1, SYNCRIP, NSL1, YIF1A, NDUFB10, MMUT, HK1, MTCH1, GFUS, SELENOW, TIMM17B, ARAP3, MTERF3, SLK, SYNGR1, THAP4, PSMG3, UCP2, PNN, SLC5A3, NDUFA7, RFC3, BMPR2, SDHAF3, NEFL, NEDD8, OST4, SNAP91, DDAH1, RAB11A, ARMCX5-GPRASP2, DPY19L4, KHDC4, FBXL15, PSME2, KRTCAP2, PNKD, SLC25A11, MDK, STK25, CHCHD10, PKIA, DNPEP, PAQR6, BGLAP, CXXC5, ZFYVE16, MAFF, EMP2, ACTA2, SOCS4, MINDY3, DHTKD1, EIF2D, NDUFB11, GRIPAP1, LIG1, ACAT2, SCAF8, B3GNT9, NOL9, FAIM2, MED1, MMAB, AURKB, FZD7, PTPMT1, COX16, ECSIT, CTCF, MRPL34, IFT57, PALLD, POP5, MRPS15, NME4, NDUFB2, FDPS, DCXR, LUM, IRF2BPL, SERTAD4, TMT1A, ATRNL1, UNG, CSNK1G2, NAPEPLD, USP15, RNASEH2A, FBH1, PTS, TRMT5, FARSA, RYBP, TYK2, TSPAN7, MYD88, WDR13, MRPL43, EAPP, MGP, CRMP1, QSOX2, MRPS27, BSCL2, BBX, CDC45, CSNK2B, CENPH, FBXO7, P3H4, FAM50A, ASRGL1, ID3, SLC25A1, MSANTD4, PEAR1, MRPS18B, PABPC1L, ALG13, NIPSNAP2, TMEM160, JAKMIP2, TSPAN31, CSNK1E, GRSF1, LNP1, ETFRF1, CD46, GCH1, PEBP1, WARS1, MRPS6, CCDC14, LSR, CD276, TWSG1, CLTA, CCNE1, PRMT2, ELN, SLC7A11, ANAPC16, MKRN1, ARL3, IL17C, TOMM34, PIGU, TMSB10, EIPR1, WDR70, ATP6AP1, MIS18A, MARCHF6, KYAT1, CDK1, BCL2L2, CLNS1A, AKAP12, RWDD2B, VAT1, YBEY, MFN2, AKR7A2, TMED1, TMEM88, ST20-MTHFS, COPE, NDUFA3, CLU, TMEM106C, DNASE1L1, RNF20, FTH1, MOGAT1, LACTB2, LYRM2, KIAA0930, ZSCAN18, AHCYL1, ARL6IP4, MRPL4, HLA-A, PNMA2, ZCCHC24, TIMM8B, ATPAF1, TIMELESS, GINS2, CLGN, OAT, HTATIP2, CNPY2, ENSA, BLOC1S1, PCTP, KIFAP3, ACYP1, CKLF-CMTM1, ARHGAP35, SPAG7, MIF, DKK1, SOD1, UBTD2, GPS1, PLPPR4, RPS27L, LRRFIP1, FBXO9, GBE1, DTL, NUB1, SLC6A2, HNRNPA3, HEY1, SLC30A1, CC2D2A, WIPI2, HINT1, GALC, PIR, ATL1, RIMS2, TSG101, BANF1, MTCH2, IRAK1, NDUFS8, COX5A, SETD3, GOLGA8A, ULK3, MZT2A, H2AJ, NPHP3, TPST2, PGP, ARPC1B, CSE1L, COPS7A, HSD17B4, COXFA4, ING3, CNTNAP1, UFC1, ANGEL2, ZNF106, TIPRL, MOAP1, TBC1D23, KLHDC9, PRPSAP1, CIAO2B, CTSL, DPP8, NPC2, PLEKHA2, CUEDC2, TMX4, STMN2, MMD, THTPA, ENO2, FANCI, CKAP4, CDCA7L, SLC30A6, ARMCX1, PNISR, S100PBP, PLEKHJ1, UQCR11, BARD1, PIP4P2, IDH1, CDKAL1, PRAME, ATP5MC3, NDUFA8, ICAM2, CDK5RAP3, AKR1C3, BUB3, CSTF3, LIN9, DDX24, PPP3CB, MAPK1IP1L, ADSS1, PGAP1, TCEAL3, GMPPA, PGD, CRABP1, OIP5, RBM17, GTF2IRD1, TMEM14C, COX4I1, GAL, TK1, CIZ1, SKA3, GPSM1, SMG7, TUBA1C, SHD, GSTK1, IFI27L1, SYNJ2BP, COIL, TRMT61B, ABHD14A, MKLN1, ETFB, TMEM223, MARCKSL1, TSC22D1, BEX2, PSIP1, ACSL1, NUP85, NAXE, CHGB, ANAPC13, RHOB, TMEM147, TRIOBP, TMOD2, FAM53C, GATA3, ACLY, COX7C, KIFBP, VEGFD, STXBP1, CNRIP1, RAD51AP1, UBE2A, KNTC1, TGFB1I1, SF3B1, TMEM9, SNAP25, DPP3, PBK, ROMO1, AMOTL1, GALT, NASP, ARMC9, RBM23, SPATA24, ZSWIM7, CBX6, NUP188, CAPNS1, TP53I3, TAF7, CBX5, KLHL10, COQ9, SPARC, NT5E, CHD1L, BID, HMGB3, TIMP2, TRAK2, PPHLN1, LSM4, PPDPF, EMD, TAF9B, CHTF18, IL17RD, SLC19A1, STX6, RLIM, PSPC1, ERP29, MCFD2, CARHSP1, COX5B, GSTO1, GNAS, FRMD3, NEIL3, VPS11, THY1, POGZ, LCMT1, PBDC1, SMUG1, UHRF2, NEMP1, TOR1AIP2, SAT1, ADIPOR1, DSTN, PDZD11, REC8, CDC42, RNASEH2C, GADD45GIP1, ATP5PD, PRICKLE1, RPP25, MAGED2, RGS2, EXOC7, PEDS1-UBE2V1, SPEN, ALDH7A1, LGALS3BP, PAM, DONSON, MRPS16, ADCY6, TRAPPC5, SRRM2, TMEM120A, OSBPL1A, PCMTD2, ERCC1, PREPL, ZBTB5, EPHX2, SLC18A1, DPYSL3, ANLN, NDUFA11, COX7A2, ATP5MF, CCNK, ITM2C, LDHA, SELENBP1, LRR1, XPR1, ELOB, WRNIP1, RPA2, NANS, PCK2, PSAP, PLK4, PSMB4, B2M, PRUNE2, NBR1, NPTX2, TCTN1, ARMC1, DIS3L, FEZ2, SCRN2, BCAP29, NDUFA2, CHMP2A, CDC7, KEAP1, IFI27L2, PRDX3, GSTP1, TRIP13, PCOLCE2, TGM6, ZNF710, DYNLRB1, NUBP1, LAGE3, LTA4H, NSF, CIPC, HMOX2, HNRNPU, LONP1, NENF, BAX, ANXA6, CENPN, GOLGA5, MKNK2, PDXDC1, AK1, ASH2L, ELAVL4, NOAZFP, LSS, GABARAPL2, GHITM, TAF11, DDR2, EEF2, EID2B, LSM5, ATP5MC1, UGP2, CACYBP, ORMDL2, ASL, GOLGA8B, HSPE1, MRPL48, NDUFB1, ATP23, ALDOC, RNPC3, EIF2AK1, PRRC2B, PIGP, ZNF398, DENND4B, EIF2AK4, SNAPC3, PIGT, FKBP3, B3GALNT1, PSMD12, NDUFV1, B9D1, DHX30, APOC1, COX6C, CDKN2A, ZNF850, UROD, CAMTA1, POPDC3, NDUFAF3, TTC3, SLC16A9, XRCC1, SHROOM3, MARVELD1, PLEKHM1, SKIC8, MCCC2, CSGALNACT2, CUTC, CCNL2, PRTFDC1, APEH, RPL17, CENPM, MATR3, AKT3, BRD3OS, TXNDC16, HSP90AA1, DPAGT1, SHOX2, RABAC1, NQO1, TXN, TRIM37, IFT25, NIT2, UCHL1, RDX, SUMO3, PM20D2, RPAP3, LUC7L2, NDUFS4, AMY2B, MEPCE, GPRASP1, MAPRE1, CTTN, TTC17, GOLM1, ENPP2, OCIAD2, FKBP15, ASXL1, EBP, ALDH2, PPIP5K2, ENY2, TSEN15, SLC25A39, NDUFA12, UBAC2, PCED1A, PPIA, DECR1, KCNQ2, HES6, LGALSL, FAM120AOS, OXA1L, FANCG, NUDT1, GMPR2, CACNA2D2, ACAT1, RPAP1, HAUS5, ECH1, DDX46, PRCD, COLGALT1, ARHGAP17, RRAGA, TOMM7, KLHL11, ACY1, IER5, NTPCR, GSTM3, FABP3, UBE2V1, MTA3, CTSA, BBIP1, LAMC1, CBR4, FAM167A, SLC35B2, MOB4, SNX6, DYNLT1, TMEM237, SRP72, MPC2, BAG5, KLHL7, OAS3, NDUFA1, SMYD3, PRDX6, ZNF605, AVEN, POLR1E, AP3B2, DIDO1, MAP3K13, FIBP, TMEM107, TAF9, S100A6, AIP, ATP6V1F, PTOV1, IGFBPL1, SGSM3, RPL39L, NFE2L1, NT5DC1, SLC25A4, MPV17, HDAC1, INTS6, TMEM60, ST13, AP2M1, PCCB, PCYOX1, PYCR2, ACTR10, USP11, CPSF2, HAUS8, ZBED11, CIAPIN1, GPC6, NAMPT, TRMT11, EID2, CNP, ARL6IP5, GFER, ERGIC2, LPIN1, VPS26A, POLDIP3, BBS2, POLE2, CARD8, LMO4, ABCC5, PNMA8A, FADS1, NSD1, PDCL, MZT2B, TUBG1, BRMS1L, RBM5, AASDH, TCEAL4, VPS26B, AP2S1, FXYD2, ATP5F1D, SOS1, BAZ2A, ACOT9, EFEMP2, NFU1, MTX2, FABP6, CISD2, DNAJB6, NRP1, ERGIC3, RTL8A, NDUFA13, CAD, MTFMT, UQCRC2, PAICS, SEC14L1, NCAPH2, ANKRD40, CDC25B, TMEM100, ZYG11B, TYMS, PDLIM4, LUC7L3, ARV1, HP1BP3, LASP1, PGRMC1, TMEM43, COPZ1, NCKIPSD, ARF5, HDLBP, SNRNP35, ADCY7, PDCD6IP, FAM89A, SRI, AARS1, UBFD1, MRPL53, PLXND1, CTSB, PNRC1, MED27, FASN, SYNJ2BP-COX16, TRIP4, SCPEP1, TALDO1, ATP6V1A, POLR1D, DLD, PREB, WDR5, ECHS1, METTL5, ATP2C1, ZBTB38, FIS1, PSMD9, WASF1, P4HA2, ENDOG, TMEM167A, CASP8, TCFL5, SCAMP5, PDCD4, MMP2, BEX1, MFSD1, SDCBP, TSPO, TNS4

Column: pone.0082318.s010.xlsx-Sheet0-Supplemental_Table_S6_IPA_mitochondrial_dysfunction_pathway_genes_upregulated_in_BE_2_-C_cells
Caption: which included numerous mETC components co-regulated after treatment with F7E2e or commercial antimycin A (**Table S6**)  Ingenuity Pathway Analysis (IPA) mitochondrial dysfunction pathway genes upregulated in BE(2)-C cells stimulated with S. kaviengensis-derived compound F7E2e or commercial antimycin A. (XLSX)  Click here for additional data file
Genes (47): COX6B1, NDUFB10, COX7B, NDUFA12, MAPK12, NDUFS7, GPX4, PRDX5, ATP5F1C, NDUFS4, NDUFB1, NDUFA13, FIS1, PSENEN, COX4I1, COXFA4, UQCR11, OGDH, NDUFA7, NDUFB7, NDUFB8, UQCRC2, NDUFB2, UCP2, PDHA1, NDUFS8, COX7A2, NDUFA8, NDUFA3, NDUFA11, COX5A, COX6C, COX7C, COX5B, CAT, PRDX3, NDUFB11, NDUFV1, NDUFA2, NDUFS2, AIFM1, CASP8, COX8A, APH1A, CPT1C, CYC1, UQCRC1
